Paper: PMC11545499
Gene lists read by software from the paper's tables and supplementary files (Rummagene). Names were converted to human gene symbols, whatever the organism studied; row order is not kept.

Column: cells-13-01812.nxml-Table_2-Regulation_Patter
Genes (18): YEATS2, ACOX1, ACSS2, SIRT2, SIRT3, HDAC8, HDAC7, ACOX2, SIRT7, HDAC3, GCDH, ACOX3, SIRT6, BRD4, ACADS, HDAC2, MLLT3, DPF2
